Paper: PMC13575156 (part 8 of 18)
Source: Rummagene, which extracts columns of genes from supplementary tables. Genes are given as human symbols even where the study used another organism, and not in the table's order.

Column: 42003_2026_10802_MOESM5_ESM.xlsx-ts42CPiCPo_results-Unnamed_1
Genes (986): SYT7, P2RY12, CISH, PLAAT3, TMEM51, PRMT8, TRIM16, CX3CR1, TOMM40, TMEM178A, EPHB1, KLK5, B3GAT1, KIT, PLPP3, JAK1, LBH, HCRTR2, LRRTM1, FBXO2, VWC2, TMEM132D, MC4R, HRH2, FNDC3B, VSNL1, NPAS3, FAM135A, ATP1B2, FUT1, ZNF423, SLC24A2, TMT1A, BTBD17, FAM20A, EDNRB, PCDHA1, WASF3, LCP1, NHS, RPH3A, CHODL, NEBL, SYNPO, MESP2, CSMD3, PTPRB, GARNL3, CA11, SNURF, ABCD2, SERTM1, CNNM1, PRKD1, ATP1A2, HAPLN4, SLC25A48, TRPM2, LRRC73, PTPRM, PATJ, VWC2L, OTUD3, PCDH9, FILIP1, FGFR3, PLCXD3, TP53I11, ZFP36L2, DENND2C, RALGAPA2, HEPACAM, MTAP, CDH3, TMEM272, ADCY1, PPP3CA, VAMP2, HS3ST2, LIFR, FBXW7, MYO5A, GLP1R, CPNE6, OXR1, EEF2K, SYT2, RNF175, MSTN, ITLN1, NTSR2, DLC1, LRBA, LDB2, COL24A1, BHLHE41, HTR4, PPP2R2C, PRICKLE2, MPV17L, SEMA5A, RASGEF1B, LSM11, PGM2L1, STAU2, HR, CRTAC1, SPOCK3, NFIB, ATXN7L1, SLC7A8, CXXC5, NEB, NREP, CD47, RIMS4, HTR6, RGS4, B3GNT2, TTYH1, MFAP3L, SV2C, NCALD, DOC2B, CENPS, SDK1, RAB6B, GABRA1, NEURL1B, CPE, ZDHHC1, SEMA3D, RPRM, RAP1GAP2, GDA, RANBP17, PNPLA3, BCAN, TRIM58, GPR150, PDXK, ZDHHC22, ZNF804A, OPRM1, NAB1, COMTD1, MRTFB, ADRA1B, FADS3, CRH, CSF1R, RND2, ZNF385B, FAM131B, RFTN2, SEL1L3, EPS15, CEND1, PTH2R, UBL3, SH3GL2, HES4, ID4, GRIN3A, SCHIP1, GSG1L, KCNC2, AKAP6, KBTBD11, ACTN1, OMG, MEGF10, NALF1, COL21A1, NECAB1, RASA3, NGEF, CDKAL1, NIN, SLC5A7, NEDD9, DRD1, SORT1, PIK3R5, KRT19, SYP, CELF4, PPARGC1A, GRM8, CEP131, FRZB, SEMA3E, PMP22, SLCO1C1, MPDZ, PDE7B, MEOX2, NXPH4, CLEC2L, CCBE1, RALYL, SORCS3, NTNG1, SSTR2, GABRG3, NRCAM, ARL4D, LHFPL2, BRMS1, GPR6, KIF26B, S1PR1, TMPRSS7, MX2, NDRG4, WHRN, RSPO3, PPP1R14C, CDHR1, CHST1, CACNA2D3, CYTL1, ENTHD1, GPR37L1, ERF, LMAN1L, SLC6A11, CREB5, HDHD3, COBL, CPLX3, STK17B, BRPF3, NT5E, S1PR2, AFG2A, CAMK2N1, GABRA3, NLGN1, SST, PRODH, CFAP61, TDRD12, CNTN1, OSBPL1A, EPS8, ANGPT1, LYPD6, GNG7, GRAMD2B, IQUB, PTX3, MPP2, EHD3, PLAUR, ENDOD1, KRT222, PSD2, ZMAT4, IL18R1, PAPPA2, ZCCHC24, ANKRD63, LAMA1, CAT, SEMA5B, RYR3, DUSP9, MT3, CD8B, GRIN2C, DGKB, GABRB3, OLIG2, UNC13C, MAOA, ERC2, DLGAP3, CCN3, SNAP91, DACH1, LNX2, RELN, OSBPL10, PHGDH, CKMT1A, EGR1, SCN2B, FHAD1, PDGFRA, PDHB, FKBP1B, TNN, PHYHIPL, MAP1A, TNR, KCNIP1, TRIM47, PTGER2, KCNT2, KCNIP4, GABRD, LRATD2, PPP2R5A, FGFR2, PEX5L, MCF2L2, MMP2, CCDC169, ARSB, SOX21, ATP6V0D1, ZEB1, ESAM, ANKDD1A, RFX4, C1QA, HIBCH, SLC68A1, NPNT, NKX2-2, CNIH2, SFMBT1, HSPB8, ZBTB7C, FAM167A, MLIP, BAALC, ZNF114, HIP1R, MAP1LC3A, EPHX2, TMT1B, STUM, CNIH3, FAM43B, MAP2K1, SULF2, SIAH3, FAR2, DSC3, WDR86, EPB41L3, ARHGAP26, KCNN1, TBR1, SSBP2, HPN, MAPRE2, AGBL4, MB21D2, DCBLD2, IL10RA, EPHB6, OLIG1, FRMPD1, ITGA3, DNAH5, MMP14, SLC43A2, DSG2, PLA2G7, ITGB5, IMPA2, HS3ST4, B4GALT6, ASCL1, PCP4, HCN1, TIMP3, PBX1, NPAS1, COL9A1, PPFIA4, SHISAL1, ADAMTSL1, NAPB, CDS1, NYAP2, STRIP2, SV2B, CASP7, SLIT2, PPARGC1B, ENPP2, RAB26, DEPTOR, WDR31, THSD4, CREM, TSPAN33, DPP10, INA, NEK10, ZNF385D, TMEM54, WLS, RGMA, SEMA3A, ARHGAP44, MYH14, RGS8, THEM6, KLHL1, SCN8A, TNFAIP3, CLCN5, DIPK1C, CNP, PROKR2, CCDC146, FOS, ST8SIA6, MATK, GRM1, ITPR2, HTATIP2, ELAVL2, ANKRD29, SERPINE2, CPLX2, RALA, DMXL2, CDH9, GHR, FGF13, SOX9, SPARCL1, SLC7A14, PON3, DIO2, CACNA2D2, KIAA1217, XKR4, CD6, SORCS1, CADPS, STXBP6, MRO, TRPM3, TTC23L, OCA2, FHDC1, PLCD3, CBLN4, ASB2, ANKRD34B, C1QL2, PEG10, RND3, MISP3, YPEL2, RGS14, GNA14, CAMK2A, TAFA4, SLC36A1, ADAM23, CD274, ASIC2, SLC15A2, TCHH, SAPCD2, PDGFA, DSCAM, SLC4A8, WIF1, PCDH11X, B3GNT7, CDKL2, PTGR1, PHACTR1, IQSEC2, STARD13, JUNB, OLFM3, IGF2BP2, LPIN2, MAPKAPK3, PBX3, CBLN2, SATB1, MAGI1, ADGRA1, MFSD12, ABHD6, TMEM132A, SIPA1L1, DLL3, TRIL, GRK3, CTNND2, LRCH1, KCTD8, RHPN2, ARF3, DENND5B, CFAP77, MYORG, PLIN2, ETV5, SOX8, BACE2, MYRIP, GPR26, ILDR2, CHDH, TOX, GUCY1B1, AMDHD1, KNDC1, MS4A4A, FHL2, LDAF1, NIM1K, KCNIP2, GRIK3, EGLN3, WSCD1, MRPS30, APC, ABLIM3, SHISA6, SPRY2, PTK2B, SH3BP4, LRRC55, CRYM, KCNC4, SMOC1, CFAP47, SYN1, PKHD1L1, ATP2B4, BRINP3, SYNJ2, CAMKV, DLG2, PKP4, WNT2, DKK3, KIF3B, ASTN2, CCDC85A, FAM234B, GRM7, EGFR, SYN2, PDE1A, RLIM, CALN1, RTN4RL1, PACRG, KCTD17, IFT57, FGF10, CADPS2, HABP4, PDE1B, UGT8, DENND2A, MSC, GABBR2, CHST7, NR4A3, CCND2, CSPG5, DLX6, RNF144B, ZDHHC15, FBXO16, KLHL5, MATN2, FADS6, KIF9, MAML3, CDH6, KIF5A, CLU, FCGR2B, SLC12A5, CST3, B3GNT6, ROR1, SULF1, GRIK2, PTGER3, LYNX1, GPR61, PLXDC2, SOX5, REXO2, CRHR1, CPNE5, PTHLH, SLCO4C1, SEMA6D, TENT5A, SEPTIN8, TANC1, FIBIN, RPE65, CYP4X1, SLC40A1, CYB5A, CNTNAP1, SPEF2, NOTCH2, TMTC2, DDAH1, FOXP2, FREM2, RSPH4A, SH3RF1, HHIP, CLGN, CREB3L1, NALCN, SLC2A6, PDE4A, FXYD1, NR4A1, SSX2IP, FEZF2, CNTNAP4, SOX10, DLEC1, RAB3D, MDGA2, NPTX1, EXTL3, WDPCP, NETO1, PTPRN, LRRC31, PWWP3B, NABP1, ELANE, SMAD9, ATP1A1, FOSL2, CABP1, CNTN6, ANGPTL2, ALPL, PEG3, EIF4E3, PRKCE, B3GLCT, NXPH3, CASZ1, ADAMTS3, KCNA2, TPPP, TAC1, RGS9, LAMP5, PCSK2, PLPPR1, ELAVL4, MCU, NCAM2, WARS2, SLC7A2, CDH8, KIF5C, DGKH, ARC, DBI, SHISA9, RAPGEFL1, HPSE2, GALNT14, PREPL, DCAF6, HS3ST5, SEZ6L, TOP2A, DOC2A, WNT7B, NBEA, IGFBP5, SDC2, OXCT1, MMD2, CNTNAP2, NRSN2, POSTN, NSF, SLC7A3, CHGA, SPTBN1, CDH22, LGI2, ETV1, CAV2, ATP10D, SLC4A10, IQGAP2, DOCK10, CLUH, AK5, PSD, PKP2, CHST8, ANKS1A, ITGA8, PLPPR5, RAI14, SOSTDC1, AKAP12, MICAL2, RUNX1T1, ITGA5, KCNJ10, ACOX2, NDRG2, DMD, PPP4R4, TMEM132B, MAML2, ENOX2, C1QL3, ELAPOR2, PDE2A, PLCB4, SEZ6L2, ANK2, TPPP3, LAPTM4B, MAS1, SLC9A5, PITPNM3, INPP1, GABRA5, INF2, GLS2, B3GALT2, GFRA1, CMTM5, KLHDC8A, BCL11B, PTPN13, DPP4, LIPH, KCNJ4, RAB3C, CYP1B1, BCAS1, FAM163B, BRINP2, SLC17A7, PCSK1, VXN, RCAN2, ARL2, CA8, CTTNBP2, LFNG, CORIN, ZNF521, DUSP10, ADARB1, CACNA1G, ALDH4A1, SCRN1, PLCB1, THBS2, PTPRG, USH1G, ATP6V1C1, GFRA2, MAP2K4, ATP10B, SPATA18, EGR4, CLSTN3, OTX1, PEA15, ARHGAP6, PLD3, CDH10, TUB, PRUNE2, PDE4C, ALDH1L1, CDK17, COL14A1, AMZ1, SPATA6, PLD5, SGSM2, FAM131C, SDK2, HBQ1, KCNA6, GPD1L, HIVEP2, SLC35F3, TMEM38A, ECRG4, MOGAT1, TRIM3, SESN3, PHF24, SPOCK2, HAPLN1, TNFAIP6, WNT4, AGTPBP1, PTCHD1, ARMH4, ELAPOR1, RGS9BP, GMPR, FAM163A, ULBP2, KIF26A, SYT6, IGSF21, AMPH, CDK6, PDZD2, AHI1, GPR137C, KAZN, GLUL, LGI4, SETD7, SLC27A2, ABLIM2, SLC39A12, PFKP, TMEM200C, LGI1, SLC6A1, ME3, INSYN2B, LRP4, ADA, ARRB1, GRIK4, NCOA7, AGAP2, CFAP206, GRM3, NFIA, UGP2, ADRB1, EFNA5, TLK1, LHX6, RIT2, SUSD4, ENPP1, NEFM, H2BC21, NT5C1A, SLIT3, RUNX2, PLXDC1, SCG2, RUBCNL, EMID1, FMN1, CDKN1A, ZNF365, SYT10, COL12A1, SLC60A1, KY, ADGRB1, PPP2R5B, ALCAM, TLN2, GALNTL6, RNASEL, REC114, RGCC, TRIM8, RIMS2, HES1, PAK1, CYP46A1, GNPTAB, SNX16, DIRAS3, NTN4, PTPRA, SULT4A1, EGF, VSTM2A, PITPNC1, KCNF1, MAGI3, SKAP2, DUOX2, HTR1F, PPM1H, WWP1, DRC11, CRY2, ADAMTS2, UBE2E2, SLC1A2, BAIAP2, CRACDL, PCDH20, ADAMTS16, DCLK1, RAVER2, HAS2, DSP, GDPD2, CRB1, NUBPL, GJA1, GRIA3, RASGRF2, APBA1, MRC2, TLE2, GRIN2A, KIAA1671, BRINP1, CAMTA1, HIVEP1, THY1, CRABP1, BEX5, PTPRJ, EPHA10, FNDC9, ARHGDIB, CALB1, TRNP1, BMPER, ENPP4, LNX1, HEXIM1, CYP17A1, ADCY7, SLC35G2, PADI2, NPY, TRPC4, ARHGEF3, SCNN1B, DRD2, GREM1, PLPPR4, CRIM1, FAM81A, OXTR, LMO7, AHCYL2, ENTPD3, LRRC3B, GPR22, CREG2, AEBP1, EPHA8, NCKAP5, PPP1R1A, REEP1, SLIT1, ITGAV, TSHZ3, SNAP25, CHCHD10, PRICKLE1, ACO2, SNCA, GDF5, SYNGR3, DGAT2, EFEMP1, SNPH, MTMR7, MFSD6, GLRA2, DCC, BMP3, BACH2, ST8SIA3, KMT2D

Column: 42003_2026_10802_MOESM5_ESM.xlsx-ts42CPiCPo_results-Unnamed_12
Genes (481): CACNG3, VPS72, TMEM117, BAG3, AMOT, SIAH1, GADD45G, TBC1D31, ITPR1, HNRNPA3, LOX, RGMB, PFKFB3, FAM107B, MTCL1, NME8, EZH2, FOXN2, FAT4, ESR2, ZBTB18, ZBTB12, INSM1, FBLN1, RXYLT1, MAP3K4, HYCC1, LRRTM4, EVA1C, MYCL, CPNE2, SNAPC3, DDX21, ZFP82, JHY, NOS1, NEUROD2, GTF2IRD2, SRSF11, NEUROD1, EPB41, SEMA3C, VRK2, ZNF280C, SHISAL2B, KIAA1549, LAS1L, GPR12, POLM, G3BP1, ZNF608, SCN9A, SYTL5, MFAP3, CABP7, CPXM1, STC1, SESN1, ARHGAP18, POU6F1, CCDC71L, DOCK9, DBF4, ZBTB33, SFR1, FRMD4B, ADAT2, U2SURP, FAM117B, HS6ST3, NRG1, CDKN1C, BMPR1B, FST, TEAD1, KCTD1, EMX2, CLIC4, AFF2, ZNF704, ABCA9, KLHL28, KCNJ2, SLCO5A1, RBM41, SMAD5, MED13L, BEND3, LMNB1, NTNG2, PRR16, IGFBP4, FSTL5, NRP2, HMGN5, SENP7, PRKX, IGDCC3, CA10, SPIRE1, ECE2, MFAP2, ODC1, PDIK1L, PRELID3A, TRA2A, CYTIP, B3GALT1, RTL5, MPPED1, PPFIBP1, DACT1, CEP152, CCDC184, L3MBTL3, PWWP2B, NWD2, C1QL1, NIPBL, SEC63, TBC1D4, SCRG1, DCAF4, ARHGEF39, SYT9, FAM43A, MCM7, NRIP1, USP9Y, UBIAD1, VCAN, NECTIN3, OBSL1, MYSM1, TP53BP2, TOX3, OGT, PTPRO, TWF1, SIRT1, TMEM65, SPAST, CBLB, HMCN1, JARID2, KCNJ3, MXRA8, SOX11, FAM114A2, EIF4EBP2, YDJC, INSYN2A, CD99, ZNF527, LACTB2, AMIGO2, ZNF146, CCDC82, GPR149, KIFC3, ACADM, CUX2, SNX7, FAT3, ASIC4, TNPO1, TMEM123, CFP, GIT2, RNF138, NLGN4X, GPC2, SPOP, SBK1, RCC2, CYP7B1, BIRC2, BUB3, SLC44A5, COL5A2, MINDY1, SPINK5, PCDHB14, EXOC5, PID1, GOLT1B, SPACA9, INTS6L, NOTUM, HEY1, NUAK1, GDF10, SHISA2, ADARB2, LIMCH1, KCNK2, NR3C2, PHF20L1, DCX, ART5, ZBTB10, MSH2, TCF12, PRELID2, MBTD1, ETS2, ARL6IP6, MAD2L2, RHOBTB1, LANCL3, TCP11L2, DGKI, MPPED2, LRCH2, DYRK2, JADE3, INHBA, CDC42EP3, ZNRF2, MED27, NCOA1, SLC38A2, LPAR1, CDH18, ZNF280D, EFNB2, VIP, EML1, EPHA3, HNRNPM, DDIT4, DLL1, BAZ1A, SNRPA, PRKD3, MEX3A, MID1, SYT14, SCRT2, PLXND1, SATB2, CAP2, HINFP, MN1, GPR37, ZBTB26, ZDHHC24, CDK14, TRAK1, SYNE1, CUX1, SHISA7, HUNK, HTR2A, MLLT3, RAB23, ST8SIA2, SMURF2, POU3F3, FMNL3, DNA2, SLC36A4, CXCR4, GIPC2, ZFP30, METTL14, TP53, GAB1, LIPG, SEMA3F, IGSF9B, ZFHX4, PLEKHG2, UBALD2, ALDH7A1, TMTC1, CELF1, SH3BGR, SGK3, TP53INP1, SKIC3, ZNF488, HIF1A, PTGFR, GPR52, KHDRBS2, AKAP9, RYK, PRSS12, DNER, AGBL3, SERTAD4, RASSF2, ADAMTS6, FGD3, PAM, MPP7, N4BP1, SEC24D, FRAS1, LRATD1, CHRD, CNTROB, B3GALT5, CCDC88C, SYNE2, ADGRL2, PAIP1, MYO5B, LSM14A, AGFG1, CILK1, SCNN1A, SHMT2, FNTB, RNFT2, MAF, PROX1, FAM76B, ZC2HC1A, MAP3K13, LRIG2, NADSYN1, UBXN7, GABPB1, PKHD1, NAT16, FBXO32, AGO4, GSE1, DLEU7, SAMTOR, ANOS1, DCTPP1, MDGA1, PLK5, TGFBR1, AVPR1A, POU3F1, CTDSPL2, PRTG, THSD7A, NPPC, HS6ST2, SYNPO2, RAB31, AEBP2, IGFBPL1, MIMS2, LDLRAD4, TMEM44, PCDH8, RALY, EPHB4, THAP5, TIPE3, LRP8, HDX, MSRA, HNRNPA0, DAB1, POU3F2, RBP1, GPR85, SFT2D2, TRIQK, PALMD, CDH20, TGFB3, ADAMTSL3, TEX15, ZNF281, HDAC7, CACNA2D1, SLC35F2, NUP93, NEDD4L, HDAC2, KCNS3, PLXNA2, SEMA6C, DISP3, RNF139, MXI1, CYBA, GRIA4, SEMA7A, CSMD2, ARB2A, TTF2, EDIL3, MAP4K5, FUT8, ARID3B, SH3BGRL, MYCN, LHX2, LATS2, CNR1, PRRG1, PRPF40A, ITPRID1, DPYD, PODXL, TCF24, NF2, ZBTB39, ATP11C, ABCA5, RBM24, HDGF, ZNF518B, ARL15, BAMBI, STAC, MAP2K6, GTF2IRD1, RPL10, TIAM2, JMY, PAFAH1B3, CALD1, LANCL2, UBE2D1, CDO1, RAP2A, BDNF, ARID5B, ADAMTS7, ARHGAP28, SUN2, GALNT3, DUSP16, KCND2, SAXO6, ZMYM5, PDE4B, LRRC8B, UNC5D, TLE1, IDH2, MRPL48, TBL1X, PRDM16, AUTS2, GALNTL5, SRSF10, TXLNB, MEX3C, GULP1, LRP6, SLC17A6, PTN, IMPACT, VASH2, MYOF, KLHL32, SORL1, CEP72, FZD1, BHLHE22, CTTNBP2NL, PDE7A, LRRC27, KIF20B, ZNF292, PPIB, SPINT1, PTPRK, P3H4, TMEM196, TMEM200A, DUS2, TMEM26, SMARCA2, DOK5, LIX1, GLIS3, ZBTB20, AP1S2, IFI44

Column: 42003_2026_10802_MOESM5_ESM.xlsx-ts_e42CPMZ_results-Unnamed_1
Genes (2351): SF3B5, ZBTB49, SLC38A1, ASH1L, EFTUD2, VANGL2, DNAJC13, TNFSF11, ZRANB1, IREB2, SLC2A3, KATNAL1, FNDC5, MMADHC, TMUB2, SMS, FOXL1, WDPCP, MATK, WDR3, SSR3, MRPS11, TSPYL5, EDEM3, DCAF10, TP53BP1, EPHA4, GBA1, ENY2, KCNG1, ATP6V1C1, ZBED4, NMNAT1, OIP5, NDST3, ATPAF1, NDFIP1, GTF2H1, TNKS2, GJA3, SH3GL2, UFM1, MAP3K12, SVOP, AKAP9, ENDOD1, BMAL2, SLC25A14, PACRGL, GPR85, SSTR2, CGGBP1, HEXD, IQSEC2, IFRD1, TRPC7, NCBP1, SLC35E4, BFAR, RAP1GDS1, B4GALT5, CAPN7, RIC3, CCDC186, RIOX2, TXNL1, RAB36, FECH, MINPP1, SPATS2, EIF2AK4, MBD5, LINGO1, GEMIN5, PEX1, TBC1D8, EIF2B2, ATP10D, ZBBX, CMPK2, NAA35, ABITRAM, USP47, B3GALT2, ATP8A1, SEPTIN11, STXBP6, SPINT2, NOLC1, CAP2, PCDHA1, VPS8, VSTM5, DPYSL5, RPS6KA3, RIT2, DNAJC10, SPEF2, CYTH3, CRIM1, CCDC116, DDX1, RUNDC1, ATR, RAB2B, VWC2L, UAP1, HECTD1, STX7, IFT172, USP32, SUCLA2, KCNK10, CHRM1, IPO5, SHOC2, PIGB, GALNT18, YWHAZ, RASL11B, YPEL4, SLITRK3, MINDY3, HCCS, NPY1R, SIRT4, PRRC2C, GNAI3, PABPC5, EPHA5, NR1D2, EPHA7, CBLL1, CNTN5, KCNF1, VEZT, HEATR6, AP3M2, POLR1C, PRDM2, GPR150, PIAS1, YARS1, SLC25A4, ACTR1A, TUBE1, EMX1, LCK, DOP1A, FGF5, PA2G4, CLSTN3, SLC2A2, GSKIP, LRCH1, BDH1, CDC7, ZNF844, RANGAP1, ARRDC1, CORO7, NTN4, CDC27, SYNJ2, CLVS2, ATP9A, GTF2F2, TMOD3, ZFAND5, VAT1L, CAPN3, SKIL, MATN4, AK3, TRIM32, BTAF1, PRKG1, TMC5, HCN4, IFT80, TES, FAM168B, ZNF333, ARRDC3, STMN4, ANKIB1, TDRD12, ATP6V1H, BORCS6, KDM4C, ZCCHC7, MATN1, RRP15, PTCH2, PROSER2, GLCCI1, DYNC1I1, KLC2, NUDT9, BBS5, MYH10, CTR9, DLG1, GATA4, EIF1AD, GDAP1, RUNDC3B, TCTN1, FAM81A, EPHA8, CCT8, SENP5, ELAPOR2, EIF2S1, TSLIG3A, FNBP1L, SLC25A17, SLC4A10, ATG4C, DIP2C, TRIM23, ITLN1, SEMA4F, CBLB, MMACHC, GALNT14, TMED2, DUSP2, MED14, PSMD7, PI4KB, FUBP1, TUBGCP2, CFAP97, HS2ST1, HCN3, ZNF292, SLC26A4, ARL4D, TAOK3, CYRIA, PCNX1, CCT2, UTP20, HECW1, CD99L2, CIBAR1, RGS2, TCERG1, TNPO3, EIF3A, SBF2, TDRKH, NAA30, NOL9, CTPS1, DIXDC1, CACNA2D1, ATL1, GOPC, B3GALNT1, SLC61A1, FAM169A, NDFIP2, DPYD, MEF2C, CFAP77, ZNF280B, WDCP, DDX27, NPHP3, DDX55, CD96, PPP3CA, KRT19, ATXN1, TSC22D1, GPR155, KLHL3, MAP2K6, NAP1L4, SUPT7L, SFMBT1, CYP26B1, PACC1, VPS52, CAMSAP2, MFN2, WDR55, GRINA, VPS35, USP10, TRIM58, TUSC3, PRKDC, SPRYD3, WASF1, IMMT, SLC12A6, PHF3, ZBTB33, TERF2IP, KCNH4, ABI2, EIF5B, EMC4, ABI1, ZNF385B, TOGARAM1, SMAP2, PTGR1, AMER3, CFAP69, AP1G1, STRADB, ZNF189, GABRA5, CDK17, MAP4K3, ZC4H2, CCN3, PANX1, IHO1, ADAM10, ELAPOR1, LUC7L3, TRIM37, ADGRL2, INHA, YWHAB, SACS, KCNIP4, PDE1A, RYR2, ARFGEF1, GABRB2, PPP2R2D, XPOT, PARP16, SMARCC2, KHDRBS2, EGF, GPAT4, USP30, ADCY1, NRSN2, UTP4, EXOC2, OLAH, CSRNP2, NEFM, DLK2, THG1L, ECRG4, AKAP11, ATF6, CYRIB, DMXL1, ETF1, HLF, PIGO, RBM27, GOT2, PLXNA4, EPM2AIP1, DNM3, GDAP2, MSH3, SNX10, PRDM4, PGAP1, LARP4B, DNAJC7, TMOD1, SLC27A2, LARP1B, MRTFB, HYCC1, MCM3AP, ZNF416, ZNF322, CAMK1, LRCOL1, LRRC55, RDH12, GPALPP1, RANBP6, GPR160, SNRNP48, COG4, OPCML, RALA, ATRNL1, SLC43A1, SRSF7, LRFN2, KCNV1, BMPR1B, COPA, EPC1, ACP2, COPB2, STAM, SYT16, CACNA1G, CFAP61, NIPAL1, WASHC4, FBXO25, PIGU, USP45, WDR11, DPPA2, PRICKLE2, TIGAR, MEGF9, BTBD8, DOP1B, EPHB6, PLPPR3, SPOUT1, TM6SF1, CCKBR, ARHGAP21, GTF3A, CHST10, TASP1, KIAA1549L, SEC22A, UBE3A, SPAG9, INTS6, SAMD8, USP12, CCDC82, GDPD5, OSBPL6, IGSF3, FRMD5, CSTF2, SHQ1, PDCD2L, FADS6, PYGB, HPSE2, TMEM70, FAM171A1, KARS1, PDIK1L, ST7, TRAM1L1, ARFGEF3, FSIP1, PCLO, HDAC2, CNOT1, ADAM23, PLEKHM3, INTS12, REC114, ISLR2, TBP, SLC38A9, OLA1, ACTR3, ARL6IP5, ECPAS, RAB18, ANK2, GLRB, SLC12A2, MACROH2A2, PRKAB2, CCDC32, ZBTB24, OSCP1, CD109, TUBB2A, MON1B, MAP2, SPHKAP, GDA, NTRK3, SLC38A7, RNF185, SEC31A, MYT1L, UGCG, TUBB4A, INPP5F, ABCC1, NFE2L3, RALYL, TMEM167B, MINDY4, ANKRD46, CIAPIN1, CNPY3, SRBD1, ZUP1, AIFM1, CCDC62, PTPRK, DEPDC7, CDKL2, KCTD3, TMEM67, NIPAL4, VPS11, UBE3D, ADAT1, CCP110, LIN7C, PECR, INTS11, ZMYND11, NOC3L, SGSM1, DNAJB1, P2RY8, RIMKLA, NAPB, HIVEP2, KAT6B, SPON2, FGF14, MSH6, BTBD1, G3BP1, FMN2, OCA2, XPNPEP1, PRKAA2, RTL4, SLC20A1, ZNF207, TBL2, PPP1R14C, SNX32, XPR1, NUP155, UPRT, KCNMB4, POU2F2, ARRDC4, CC2D2A, STXBP5L, FAT4, ATP11C, SPTBN2, ZC2HC1B, FAM47E, U2SURP, KDM6A, TNFAIP2, PDE9A, ORAI2, SLC2A13, RHOU, IVNS1ABP, PRIM2, ARL5B, NELL1, GCA, SCN8A, NOA1, MED10, ANKDD1A, CHN2, DYRK2, PCDH17, EIF4A2, TRAFD1, DNAJC14, MCU, LRATD2, BTF3L4, POLR1A, LEO1, DENND4A, KLHL23, FBN2, CLIP1, USP42, DLEC1, NREP, KLC1, PRORP, MAPRE2, JPH1, ZNF638, SCHIP1, ICA1, NOP56, NAV3, GUCY2D, GDPGP1, TRIM36, GABRA6, PTK2B, NLRC5, SPATA9, AP3M1, CAPRIN2, LGI1, CD8A, SERGEF, DLG2, NRROS, FKRP, ZDHHC13, DOK5, BPNT1, RBFOX1, LIN7A, USP43, SETD7, SLC8A1, FFAR4, CCK, CCDC88A, DIRAS2, TOR1A, PLCXD2, RAB33B, EIF3C, GPATCH1, SLC4A7, NUP205, RAD23B, NETO2, MFAP3L, NOB1, RAPGEF5, PPP6R3, DLGAP2, TSNAXIP1, ABHD6, PPP1R9A, LRRTM2, RUFY3, UBQLN2, MDGA2, CCNQ, CNKSR2, KCTD13, CNOT2, NSG2, SLC39A6, ARMCX3, INTS4, CD200, UROS, MGAT5, LANCL1, LRRN2, AHR, BCLAF3, WDR25, STS, C1GALT1, FBXO21, NCOA4, ATP6V0D1, TMCC1, PRP4K, OSBPL3, SCO1, SOS1, ESM1, MSH2, MTRES1, YWHAG, ZNF135, ZFPM2, AGPAT5, KCNMA1, GTF2B, LDAH, PKP2, LSG1, PIK3R1, MOGAT2, MTX2, RAB3B, VAT1, PDXDC1, MX2, SYNJ1, ZNF250, TRADD, ENOX1, SYT1, L3MBTL1, REXO2, STAMBPL1, RTN4R, STMN1, EML4, ZFYVE26, TRIT1, ZNF347, TMEM245, CSMD1, L1CAM, MRPS5, SPTAN1, SCN3A, CSE1L, JAK2, CYP26C1, RUSC2, KYAT1, ACOX3, PTRH2, CRP, STRIP1, AKAP7, THADA, CXXC4, CHMP2B, CPSF2, FASTKD1, BRMS1, ARPP21, ARMC1, ZNF713, GPATCH11, TGFBR1, PHF20, RRP1B, CUL5, CHRNB2, RPRM, GSR, SLC37A1, ARL6, BACH2, PRKRA, LPGAT1, GMNC, CHSY3, SMIM17, RECQL, KLF8, PWWP2A, SYT13, OSBPL11, SEL1L, MTOR, RAE1, SLCO5A1, EIF4ENIF1, GRIP1, DDX47, CPXM2, DDX42, SEMA3A, LSM11, GPKOW, ABCC4, SPTLC2, GAREM1, MSTN, FBXL4, ZYG11B, TTC23L, LRP1B, RNF19B, STX17, TMEM200A, GLRX, GRIA2, KCTD10, DERL1, RGL1, TTC5, MIA3, TYW2, TM9SF4, TTC14, ITPR1, MRPL15, MTFMT, RERG, CEMIP2, GNS, SRGAP2, ZNF317, NEUROD6, SRPK2, CCT4, TENM3, SMC5, CCDC110, SLBP, BTRC, SMURF1, RABEP1, UBR5, SFXN1, MRPS22, CACUL1, CHAF1B, DPP10, TMEM38A, ARHGAP15, ZNF791, CYFIP2, SRGAP1, OSBPL1A, ERRFI1, LUM, SSX2IP, PPFIA2, TRIM67, AFG1L, DSC2, RMND5A, PDP1, LIN28B, RBM6, GFY, TENM2, TEX10, PRKCE, ERICH1, BBS10, FER, PTPRD, GPR22, EFL1, CYP20A1, CMBL, SEMA3D, CNIH3, ZBTB9, ERICH3, TMEM14A, DRD1, DMTF1, TRPM3, GALNT3, ZFP30, UBE2K, LCMT1, PCM1, UTP11, DRP2, GRIN2B, SEC23A, CNTN3, SLC45A3, TRIM46, ZDHHC23, SEPHS2, ADSS2, TMEM121B, PTPRO, RHOF, ARID5B, HACD3, UCHL1, PNPLA3, WDR59, RBM5, RTF1, KCNS1, PLA2G4A, APP, STX3, SNAP91, SORL1, WIF1, ST8SIA3, SLC35F1, LDB2, CNOT6L, GPR180, CARS1, RAB11FIP2, DYDC1, DCUN1D4, ASPHD2, SLC25A51, OPHN1, SMC1A, NKIRAS1, SORBS2, THNSL1, PSD2, PSMD13, SBNO1, CYB5R4, FAM171B, LMO4, DGKQ, ARPC5, PTPN2, PRPF4, SPIDR, CLASP2, DIPK2A, ACTC1, SLC41A2, KMT5B, TCEAL1, CEP170, DISP2, WNT2, PIK3CD, DBN1, ZNF705B, ATP2A2, ZKSCAN2, GNAL, DHX29, PTGS2, MLH3, NUP85, MTMR4, GUCY1A2, OPA1, CYP27C1, PLAGL1, LHFPL5, WDR7, NR4A2, VXN, UTP18, GTF2E1, KPNA3, TMED10, ZPR1, PPP2R5B, JADE1, SDR16C5, SCG5, SCYL2, LNPK, WDR19, REPS2, GZF1, KIAA0232, TMEM50B, AGTPBP1, CCDC184, SPIN1, KLHL2, FSD1L, TMEM63B, USP35, ACVR1C, RNF20, WIPF3, ANK3, WDR48, CEP89, FBXL2, AKTIP, FBXO48, RASGRF2, PREP, POP7, KCNIP2, TRIM2, MAST3, PGRMC2, EIF2B3, NEU3, TBC1D30, COIL, PSMD2, TMEM150C, FEN1, CHL1, ZNF235, SFXN3, KLHL20, KLHL1, PCYOX1, CORO1A, MAN2A1, FOXJ3, PELI1, CLMP, JAKMIP2, UBXN2B, TRUB1, CEBPG, CXADR, NSF, RCBTB2, CCDC148, TIMM23, TM7SF3, KIF5C, HOMER1, GPR137C, MYCBP2, ANKRD17, DCC, PIP4P1, DEPTOR, ASCC3, ENSA, MED23, TSR1, TPP2, RAB23, PCDH19, BCORL1, ZNF248, EAPP, TADA2A, ATP1B1, CTCF, LIN52, NAE1, BBS12, UBR7, WDR36, HS6ST1, ATL2, GIPR, STMN2, FUCA1, CEP68, HOOK1, SMYD3, GREM1, SDE2, NCOR1, SV2A, TSGA10, HBS1L, PRELID3A, ZNF148, TRPC5, ZNF287, AK9, CNTNAP4, STIMATE, LRPPRC, PHF6, PRKCZ, MYLIP, DNAJC27, SLA, ABLIM2, SOWAHB, EIF4E3, INHBA, PNO1, MCPH1, CYB561D1, DHX36, AMER1, CDS2, SATB2, RORB, ACSS3, YTHDF3, MACROD2, COQ10A, MEF2A, GAS7, IWS1, TRAPPC8, TSTD2, RDH13, ABHD13, DSG2, RNF34, MTREX, GRM5, MATR3, GABRA4, MOSPD1, ATG16L1, HMGCR, SYN3, SAP130, DNM1L, POLR3A, MTMR7, QPCT, CFAP65, CEP70, TOMM70, RUNX1T1, PPM1E, TDP2, NPEPPS, EXOC4, OTUD4, PRRC1, PRKCB, CAMK4, PLCB1, PAQR9, PDE7A, ZDHHC6, SGK2, VAPA, EXD2, FST, RTL5, C1QL3, DUSP19, TRPC1, UVRAG, KLHL8, GNB1, REV3L, ZNF565, ST3GAL5, RIBC1, NCOA1, YTHDC2, SLITRK5, TRRAP, SLITRK4, SPG11, TMEM181, HEATR5B, UTP6, PPIP5K1, RUBCN, METAP1, SLC39A9, HMGCLL1, CWH43, RGS7, CHAMP1, P2RX5, POLR3B, CDH6, NPAS2, KCNS2, ANKRD44, AREL1, TMEM132A, EHBP1, NAA20, ANKS1B, ZC3HC1, RPP40, PNMA2, TOX4, NRDC, DNAJA2, IL6ST, PCSK2, MOB4, ATP6AP2, ALDH1L2, SLCO4A1, ZNF677, KCNQ3, TDG, TTC13, EXOC6B, ARL10, DUOX1, NLRP9, CDK5RAP2, CPS1, HTR4, RTN4RL1, EIF4E, ACVR1B, LMTK2, PTEN, GOLM1, NPM3, KLHL14, GAL3ST3, ZNF793, PDE4A, CCDC85A, POU3F2, CCDC74B, ENTPD4, RB1CC1, SHISA2, EME1, RELCH, SLC29A1, IGFBP5, ZNF641, MAPK14, PRKAR1B, KDM1A, TBC1D25, ZDHHC17, AHI1, TMEFF1, ATG5, PGM2L1, UTP15, COPS7B, FCGR2B, DAAM1, KIF16B, CRMP1, LETMD1, PWP1, SCN9A, NOCT, CCDC3, OSER1, POLR2B, CLNS1A, PARS2, DNALI1, NFKBIB, HS6ST2, GJD2, GABBR2, CPNE8, CCDC14, FHOD3, SLC27A4, GDAP1L1, LEMD3, RGS9BP, CDKAL1, SGCG, GET4, ZNF14, RNF38, KIRREL3, GABRA3, LMBRD2, MPPED2, FBXO42, BCAT1, ADAM22, UBE2W, SF3B1, ZFYVE9, CFAP206, BMPER, FKTN, CHRM2, ZNF420, KCNT2, RPAP2, ZDHHC24, GPR63, AQR, KIF20B, GGT7, ANO4, TAB3, LRRC40, MEF2B, LRRC3, CDC42BPA, SLC11A2, SLC30A4, CADM3, DCLK1, EFNA3, DDX46, BLCAP, SLCO4C1, ARMC9, QTMAN, SPATA17, CENATAC, PDE4DIP, ATIC, COX19, WDR5B, GCAT, PEBP1, MYH15, ZNF589, MPP1, SLC25A12, PTH1R, ZDHHC9, DOCK9, ACTR6, DDX6, GCKR, MPI, CCDC112, UNC5A, GPATCH2L, AGTRAP, FAM8A1, WDR17, PRPS2, NUFIP1, DNAJC2, L3MBTL3, GABRG2, RTN4IP1, SORT1, KLHL29, PCDH11X, FAM20C, EMSY, CDH10, CDH8, WDR47, CACNG3, KAT7, SETBP1, NECAB1, ZKSCAN5, ARMCX1, EBNA1BP2, NUP98, ARMH3, NIN, ATP2B1, REN, PDE10A, CAPN14, RAB27B, INA, FAM135A, CEP120, MON2, ATP6AP1, ETNK1, REEP1, YTHDC1, ARMH4, COG7, CPD, CTDSPL2, DCTN1, HMGCS1, ZSWIM3, PHF24, DNAH7, IMPDH1, CREB3L3, ANKMY2, GPR21, CYP7B1, VPS26C, POLD3, CLOCK, CERT1, CADPS2, GFOD2, AP1S1, ZSCAN2, ARMC6, C21orf91, WDR70, NOL11, SDF4, GRM7, SLC35B4, TMEM74, CLTC, PITRM1, TMEM117, FBXO31, HDX, BEND6, ADK, NEB, ZNF624, ADAMTSL3, DCUN1D1, ING1, THUMPD1, FUT8, AFF2, FEZF2, ANAPC1, GMFB, SLITRK1, SNAPC3, LRRC8D, TMC7, CCNC, EXOSC2, ABCA5, MTHFD1L, RNMT, ELMOD1, PPAT, AAGAB, TTI1, DYRK1A, NOC2L, SUDS3, ELOVL1, INTS10, KCNC3, NSFL1C, VRK2, COPS3, TP53I11, SPRN, WDR82, MMUT, BRMS1L, PIKFYVE, CIPC, NPY5R, B4GALNT1, TNFAIP6, ZNF133, VCPIP1, SEMA7A, CYTIP, CENPC, DUSP12, BLTP1, MAP3K13, HPS4, NUDCD1, WARS2, NTM, ATP6V0B, CSNK1G3, RBM28, LYSMD1, KLHL7, NELL2, TMEM74B, FRY, COPS8, TENT4B, NMNAT2, ZBTB14, USP14, CUL2, TMEM68, KCNH3, PRMT9, SPX, PKIA, B3GALT1, KCNH7, PRKAR1A, ACVR2A, KMT2E, BACH1, YIPF5, TBCB, R3HDM1, WDR75, BRD7, MED13L, GFPT1, CDC23, L1TD1, SLC45A1, NRF1, LDLRAD4, CREBZF, BICD1, GRID2, NOS1, DUSP7, CHRNA7, IRS2, SLC25A27, NDUFAF4, GTF3C3, ATRN, FRA10AC1, ST8SIA4, DGKI, IFIT2, SMYD5, AFF4, POU3F1, TEX2, DCDC2, SLC44A5, MICAL2, LINGO2, CNTN1, KDM1B, THBS1, DPYSL2, FLRT2, NKRF, KIAA0825, NRG2, RPGRIP1L, CACNA1C, NKIRAS2, OPN3, CMTR1, SHROOM2, GNMT, ORC4, HARS1, SLC8A2, MDH1B, TWF1, RTN4RL2, CDKL5, FAM124A, LSAMP, ARFGAP3, TCP1, AP2B1, ENTHD1, PRDM8, PREPL, TARDBP, NRBF2, NME7, AKAP6, GOLGA7, EPCAM, ARAP2, NLGN1, GPR27, POLR1F, ST8SIA2, ATE1, DHX15, SLC1A1, NEGR1, MGAT4A, HELLS, RAB11A, DAGLB, WDR76, RPP38, POT1, PBX1, IDNK, UST, CPTP, ZC2HC1A, ANKRD27, KCNK12, LRRC73, ZNF214, MACIR, ZBTB35, RGS4, NARS1, EZH1, SELENOS, RALGAPA1, GABRA1, PJA1, FAXC, OPTN, NALCN, SLC26A8, KCNK1, HCFC2, BAIAP2, HARBI1, VPS41, PPP4R1, CASP8AP2, WDR46, VIPAS39, SKIC3, SESTD1, HBEGF, VPS53, PPFIBP1, LRIF1, CALN1, SNX16, CNRIP1, CLVS1, MGAT2, PLCL1, PHKA2, MAP1B, MDN1, RBL2, TMEM260, DRAXIN, ATP6V1A, AASDHPPT, GLRA2, SLC35A2, NCKAP1, THBS3, VWCE, AKT3, PTPRA, RASGEF1B, HSPA4, CPEB4, MLLT3, CACNA1E, TMEM35A, NF1, PRDM15, FOCAD, M6PR, ENOX2, DAW1, SPATA7, CFAP20, PHTF1, MBTPS2, CCT6A, DDX18, ADAM19, PICALM, RND3, MED30, HHIPL1, CDC37L1, MRPS27, SLC17A7, PLPPR4, FBXO7, NOL6, FUNDC2, CUL4B, METTL21A, SCN2B, KLF7, LRRC8B, EXTL1, POU6F2, NBAS, FBH1, UNC5C, PTCHD1, MAP2K4, SLC35A5, PTDSS1, PPP3R1, DISP1, TEC, DGKE, MAPT, MTDH, RNF14, SBSPON, CDH9, VPS13A, DLST, ZNF827, TAF9, DCAF1, GART, QPCTL, FBXO28, TRHDE, WDR12, VPS13B, ABHD17B, KCNN1, AGPAT4, NEDD4L, RIMBP2, RYR3, EXOC1, LRRTM4, CAND1, PHLPP2, STOM, HSPH1, CRNKL1, LRRN3, TFCP2, METTL15, CAPN1, MC5R, COG3, SDCCAG8, ZEB2, CD247, EIF2B4, PAK3, SSH2, CEP126, TRMT5, MAP3K21, LRRC7, SETD2, RALGPS2, CACNA1A, DLGAP4, CPNE1, RCOR1, TMEM69, CNOT7, CCDC80, TLN2, EPM2A, ANKH, SPCS3, LCLAT1, RNF145, KCNJ11, TRMT6, BMS1, TBC1D19, ABCE1, RPN2, KERA, SMARCAD1, CCDC93, ADGRB3, DGAT2, MAPK8, MARCHF11, PCMTD2, RRAGB, ZNF461, RFK, ARMCX5, SAMD9L, GOSR2, CACNA2D3, CLCN2, SERPINB8, SPINK5, LRRTM3, REEP2, PAPOLG, SCN2A, CACNA1B, ZNF331, POSTN, LMO7, RFESD, PUM2, NDEL1, USP9X, DOCK7, NUDT4, PLPPR1, COQ8A, PRR16, GFRA1, NPY, TRIM7, ACTR2, NECAP1, CSMD2, FKBP1B, TMEM178B, ATP2B4, CWC27, RBP4, RALGAPB, FIG4, VPS50, PRDX3, LRRC49, EMC1, PHF14, ATF7IP, NEXMIF, DCAF6, TRIP12, CHGA, KLHL32, SLC6A15, ZSCAN18, TRMT9B, PUS7, XKR7, METTL17, MIER3, CA10, DDX23, VMA12, HELB, AMDHD1, ADD1, KLHL28, ME1, DNAJB5, GNAO1, TRPV2, EML1, KIF3A, CHP1, PCDH9, EFNA5, VPS16, CHST12, ZNF48, TAOK1, COCH, TUBB3, CRYL1, TAF7, NAA40, USO1, FAM3C, ANAPC5, FNIP1, HPRT1, CDK19, GRIN2A, REV1, RNF2, LRFN1, APTX, GABRB3, CSNK1G1, HS6ST3, ELOVL4, MAN1A2, LRRTM1, PCMT1, FRMPD4, SMAD1, ADCYAP1, SOSTDC1, EXTL2, UMPS, SLC4A8, PEG3, NUFIP2, PUM3, ITFG1, NECTIN3, FAM131B, WDR41, TTC9, FABP3, EPHB1, NUDCD3, ATP2C1, PRLR, PKHD1, UHRF2, VMA21, INSIG1, REG4, MAT2B, PCYT1A, NT5C3A, PPP2R2B, RAB3IP, MAL2, GNL3L, CACNB4, CYP4X1, CYLD, GOLGB1, CFL1, CADM2, USP33, SCN3B, TUBGCP4, ZFP69B, AATF, TANGO2, FAR2, ALKBH8, ZNF566, DNAJC16, LRP12, CFAP221, ANGEL2, SYNGR1, KCNH5, JAKMIP3, TLCD4, MARCHF4, TNPO1, CLSTN2, SGPP1, KCNH1, ZDHHC2, GPHN, SF3B3, ZNF7, ZW10, HEATR1, JKAMP, GPR61, PPIP5K2, ZNF382, ATP6V1B2, MIOS, ODC1, SLC36A1, MED19, GPR19, ZNF239, DLD, PLA2G4C, NFYA, ACOT7, NCAM1, GARNL3, SHANK3, AFG2B, GPR6, ARMC8, TENM1, PDCD11, SPATA6L, UPF2, BLTP3B, OGT, RIMKLB, ZNF20, B9D1, CLASP1, ANKRD34A, NDC1, CLCN3, DSC3, AGGF1, SSTR3, SOX5, SCML4, FRMPD1, PLXNA1, DCUN1D5, KIF5A, PPP1CB, EFCAB5, QTRT2, IFNAR1, RASL10A, APEX2, ZNF711, NEK10, LYZL6, CPLANE1, ZNF354B, CD83, EGR3, STPG4, TSHZ3, MYSM1, UBA6, CMAS, OSBPL5, CEP44, TBC1D23, GOLM2, CEBPZ, WDR37, ZNF2, SYT14, EPC2, SIAH2, ASB8, VDAC3, CFAP47, GGH, AMN1, SPEF1, NOP58, SRSF5, ADAR, TAFA4, SLC25A26, BACE1, TNNT1, NPBWR1, MAEA, G3BP2, ALG5, ENTPD7, RBM45, CSTF1, DCAF4, NDRG1, MAP7D2, SPRYD7, DPP4, SH3GL3, TACC2, MPP3, ZMPSTE24, OBI1, DYNC1I2, ARHGAP20, RND1, PAK5, TPBG, MAP3K5, TMEM120B, CEP41, ZC3H6, PRKACB, NIPA1, SBDS, ORMDL1, TIPRL, ZNF782, GIGYF2, ARID4A, RSF1, CGREF1, NAMPT, AFF3, BRINP1, PEX3, SOD2, TXNDC16, RARB, NWD2, MEX3B, RBM24, RNF111, AFTPH, HTR5A, DLG3, RETREG3, RNF216, DFFB, ZBTB41, SIDT1, PROKR2, MAP3K7, GVQW3, HSPB3, GAP43, EXOC1L, TPST2, DENR, MEIS2, FHL1, GNG2, STYK1, ERCC3, MMP16, ZNF12, BICRAL, IARS1, PTCHD3, CATSPERG, SPIN2A, STRBP, SAMTOR, NLK, ACTN2, ACSL4, GRIA3, FARSB, TOPBP1, NEO1, IFT54, FANCL, ZC3H12B, CCDC91, LRRC4C, SCOC, KLF6, TMEM17, ATAD1, GEMIN6, SLC16A14, FAM241B, MPZL1, PPP2R5E, ZIM2, BIRC6, SLC9A7, ZNF697, DHRS1, KALRN, ROBO2, SLC29A2, GNPTAB, CAMLG, FHIP2A, ARIH1, ZNF19, ETFBKMT, CKAP5, WWP1, NDRG3, CCSAP, CCDC6, USP31, CEP295, TMEM168, SLTM, WARS1, TSPAN13, KDM7A, PRICKLE1, DOK4, SLC16A7, TASOR2, KIRREL2, MPPED1, NOS1AP, ELL2, RAD51D, COPB1, PTGFRN, TUT7, EXOSC1, ATXN7L1, CAMK2B, ZFR, POLR2D, PSMD1, PCDHA4, HTATSF1, CFAP99, ZNF45, TCEA3, SPR, CDC42EP2, TPK1, LRFN5, FXN, ZNF202, GPR37, EIF4H, RAB3D, PDE4B, TMEM131, CADM1, POLE4, SNX7, FAF1, SOBP, AQP3, TSPAN2, TTLL7, HTT, ERI3, CTTNBP2NL, CR1, SLC37A3, FDXACB1, RSRC2, IER5L, MORN1, HES6, MAP9, CADPS, CAMKV, UBR1, TXNDC15, STAU2, HECTD4, LARS1, DOC2A, COA7, KIDINS220, MAPK9, MFSD6, RTN1, PTCD2, FBXW7, KLF9, SERINC1, ALS2, LRRC57, FGF12, CD47, SSBP3, ASB3, KCNQ5, PDS5A, CCT5, SRPK1, PKP4, VLDLR, GGNBP2, NIFK, NBEA, SHTN1, GOLT1B, GFRA3, AZIN1, NOMO1, IFT57, ACCSL, NRN1, WDR4, SLCO3A1, RIMS2, RRAGD, PAFAH1B2, FNTB, TMEM65, LTO1, EXOC5, EDA, SMIM13, CSNK2A1, SAXO1, SLC9A6, CHRM3, MMD, KBTBD8, TRIO, RNF152, SLC66A3, STRN3, HDAC9, TIMM21, STXBP5, IBTK, RNF125, ATP6V1D, KHDRBS3, DZIP3, CRBN, PRPF39, LRRC8C, RNF112, SUPT6H, SPOP, CWC22, HOOK2, JAGN1, NCALD, LONRF1, SLC23A2, RTN4, FAM43B, HIF1A, PTBP2, MPV17L, FAM20B, GRPEL2, FKBP1A, ZBTB18, TNFAIP1, SCAMP1, CIART, OCIAD2, HERC1, JAZF1, RTN3, FZD3, STK4, RNGTT, EFHC1, OXCT1, HTATIP2, CCND3, PLPPR5, CELSR2, DAB2, ICAM1, CNOT4, KIAA0408, SNRNP200, TMEM184C, FAM135B, PSD3, SUPT20H, EIF4G3, XBP1, PHC3, HNRNPR, CSRNP3, ERC2, POLR1E, CEPT1, BMPR2, DMXL2, SLC30A7, CSGALNACT1, PLEKHA8, SATB1, CNOT11, INSYN2A, ZNF507, ELOVL6, ACVR1, H2BC26, MRPS30, PLAA, ZFP14, RABGAP1L, TPR, CCDC17, DIMT1, GPR12, MTHFD2, CPNE4, PPIL2, TTLL1, HYCC2, CSMD3, DIS3, SMAD2, PJA2, TRAPPC11, SECISBP2L, NSMCE2, DHX57, DNAJC25, SYT4, ALKBH3, DNAJC11, PPME1, SLF1, VMP1, KCNA6, PPP1R21, COG6, CNTNAP3, ZNF365, MCTP1, ARHGAP26, ZNF709, RAD18, IER5, ZBTB21, HUWE1, SSBP2, PARN, SEPTIN6, POC5, L3MBTL4, SYBU, DPYSL3, AFG3L2, ADCK1, ZNF584, FAM234B, TAGLN3, APBB2, ZNF18, DYNC1LI1, MTPN, DUSP9, ATMIN, MLIP, ZRANB3, NFYB, RASGRP1, PRRT1, BRWD1, COG5, FAR1, CERS6, DNAAF10, ASB13, ZDBF2, ACP3, ADCY7
